Paper: PMC5432975
Source: Rummagene, which extracts columns of genes from supplementary tables. Genes are given as human symbols even where the study used another organism, and not in the table's order.

Column: 12864_2017_3750_MOESM1_ESM.xlsx-sigmoid_colon-Unnamed_2; 12864_2017_3750_MOESM1_ESM.xlsx-transverse_colon-Unnamed_2; 12864_2017_3750_MOESM1_ESM.xlsx-transverse_colon-Unnamed_8; 12864_2017_3750_MOESM1_ESM.xlsx-transverse_colon-Unnamed_9
Caption: 0.05 among the CRC risk alleles using data for both normal sigmoid (n = **1**)  cis-eQTL for colorectal cancer risk alleles and neighboring genes in normal sigmoid and transverse colon tissue. (XLSX 49 kb)
Genes (58): ATF1, B9D2, BMP2, BMP4, CABLES2, CAVIN2, CCND2, CD9, CDH1, CDKN1A, CDKN3, CELF2, CTNNB1, DACT1, DDHD1, DIP2B, DUSP10, EIF3H, FERMT1, FSTL5, GATA3, GREM1, HAO1, HHIPL2, LAMA5, LAMC1, LARP4, LIMA1, LRATD2, LRIG1, MAN2A1, MYNN, MYRF, NABP1, NKX2-3, NOS1, NXN, PARP11, PJA2, PLEKHG6, POLD3, POU2AF3, PREX1, RHPN2, RPS24, SCG5, SH2B3, SHROOM2, SLC22A3, SLC25A28, SMAD7, SRSF3, TCF7L2, TGFB1, TRPS1, VTI1A, ZMIZ1, ZNF621

Column: 12864_2017_3750_MOESM1_ESM.xlsx-Sheet1-OFFICIAL_GENE_SYMBOL
Genes (59): ATF1, B9D2, BMP2, BMP4, CABLES2, CAVIN2, CCND2, CD9, CDH1, CDKN1A, CELF2, CTNNB1, DACT1, DDHD1, DIP2B, DUSP10, EIF3H, FADS2, FERMT1, FSTL5, GATA3, GPR143, GREM1, HAO1, HHIPL2, LAMA5, LAMC1, LARP4, LIMA1, LRATD2, LRIG1, MAN2A1, MYNN, MYRF, NABP1, NKX2-3, NOS1, NXN, PARP11, PJA2, PLEKHG6, POLD3, POU2AF3, PREX1, RHPN2, RPS24, SCG5, SH2B3, SHROOM2, SLC22A3, SLC25A28, SMAD7, SRSF3, TCF7L2, TGFB1, TRPS1, VTI1A, ZMIZ1, ZNF621

Column: 12864_2017_3750_MOESM1_ESM.xlsx-Sheet1-Unnamed_2
Genes (57): ATF1, B9D2, BMP2, BMP4, CABLES2, CAVIN2, CCND2, CD9, CDH1, CDKN1A, CELF2, CTNNB1, DACT1, DDHD1, DIP2B, DUSP10, EIF3H, FERMT1, FSTL5, GATA3, GREM1, HAO1, HHIPL2, LAMA5, LAMC1, LARP4, LIMA1, LRATD2, LRIG1, MAN2A1, MYNN, MYRF, NABP1, NKX2-3, NOS1, NXN, PARP11, PJA2, PLEKHG6, POLD3, POU2AF3, PREX1, RHPN2, RPS24, SCG5, SH2B3, SHROOM2, SLC22A3, SLC25A28, SMAD7, SRSF3, TCF7L2, TGFB1, TRPS1, VTI1A, ZMIZ1, ZNF621

Column: 12864_2017_3750_MOESM1_ESM.xlsx-Sheet2-Unnamed_2
Genes (59): ATF1, B9D2, BMP2, BMP4, CABLES2, CAVIN2, CCND2, CD9, CDH1, CDKN1A, CDKN3, CELF2, CTNNB1, DACT1, DDHD1, DIP2B, DUSP10, EIF3H, FERMT1, FSTL5, GATA3, GREM1, HAO1, HHIPL2, LAMA5, LAMC1, LARP4, LIMA1, LRATD2, LRIG1, MAN2A1, MYNN, MYRF, NABP1, NKX2-3, NOS1, NXN, PARP11, PJA2, PLEKHG6, POLD3, POU2AF3, POU5F1B, PREX1, RHPN2, RPS24, SCG5, SH2B3, SHROOM2, SLC22A3, SLC25A28, SMAD7, SRSF3, TCF7L2, TGFB1, TRPS1, VTI1A, ZMIZ1, ZNF621

Column: 12864_2017_3750_MOESM2_ESM.xlsx-Sheet1-Unnamed_12
Caption: 0.05 among the CRC risk alleles using data for both normal sigmoid (n = 1**2**)  Transcription regulatory features of intronic colorectal cancer risk alleles and linked variants with significant eQTL of neighboring genes. (XLSX 16 kb)
Genes (6): CABLES2, FADS2, LIMA1, POU2AF2, POU2AF3, SMAD7
